Gene lists read by software from the paper's tables and supplementary files (Rummagene). Names were converted to human gene symbols, whatever the organism studied; row order is not kept.

Genes (10): C9, C3, C2, C6, SUPT20H, C5, C4A, C7, PLAC8, C12orf57
Column: DataSheet_1.xlsx-Sheet3-N_cluster_slide
Caption: Figure 1A . The species identified for these strains are listed per strain in **Supplementary Table 1**  Click here for additional data file

Paper: PMC10768666
